Gene lists read by software from the paper's tables and supplementary files (Rummagene). Names were converted to human gene symbols, whatever the organism studied; row order is not kept.

Genes (12): TCF7L2, SMAD4, SMAD2, PTEN, SOX9, KRAS, CTNNB1, EDNRB, ACVR1B, FASN, TP53, TGFBR2
Column: genes-05-00536.nxml--Gene
Caption: the features of FDG-PET, which varies with KRAS mutation status and HIF-1 expression [55]. **Table 1**  Examples of genetic and epigenetic alterations in colorectal cancer (CRC) that have known or potential metabolic consequencesTGFBR2TP53KRASPI3KCASMAD4TCF7L2SMAD2CTNNB1SOX9ACVR1BEDNRBFASNPTGS2 (COX2)E-Cadherin (CDH1)CDKN2A (p16-INK4a)THBS1/TSP1SDHPTENHIF-1α

Paper: PMC4198916
